Gene lists read by software from the paper's tables and supplementary files (Rummagene). Names were converted to human gene symbols, whatever the organism studied; row order is not kept.

Genes (9): C12orf57, C3, C4A, C5, C6, C7, C9, PLAC8, SUPT20H
Column: SC-016-D5SC03816B-s001.pdf-2-Atom

Paper: PMC12421322
